Paper: PMC3334582
Gene lists read by software from the paper's tables and supplementary files (Rummagene). Names were converted to human gene symbols, whatever the organism studied; row order is not kept.

Column: gb-2012-13-1-r1-S1.XLS-Table_S6-Table_S6_Top_candidate_genes_identified_in_all_of_the_genome-wide_scans_of_selection
Caption: that have been subjected to regionally restricted positive selection. Therefore, we calculated pairwise FST [**1**]  Additional file 1Supplementary Tables S1 to S8. Given their length, we are providing Supplementary Tables S1 to S8 as a separate.xls file containing eight sheets, one for each table  Click here for file
Genes (14): PCMT1, ALG12, FRMD6, CNTNAP2, VAV3, CRELD2, CSMD1, ZBED4, ALDH1A1, LATS1, PIM3, KATNA1, ASTN2, GNG2

Column: gb-2012-13-1-r1-S1.XLS-Table_S7-Unnamed_4
Genes (64): WWOX, CNTN4, IL13, CDH23, DAPK1, RARB, EPB41L3, THRB, KHDRBS2, CIITA, DPYD, ERC2, IGSF21, MEIOB, ADAMTS9, LAMA4, BMPR1B, CCDC39, GAK, SNX10, MX2, DRC11, ERBB4, SPAG16, WDR72, MAMDC2, MAST4, UBL5, TMEM232, DOCK1, SV2B, MME, FRMD3, FOXN3, CSMD1, PIK3CB, TP53BP1, LRFN5, IGSF9, NAV2, PEX26, GRIK4, HHAT, TMCC3, SEMA6D, TENT5A, EIF3B, MOGAT1, ATP5MC3, FAT3, TRIT1, TNIP1, TLE1, MCTP1, ARNT2, CACNG2, LRRC49, FXR1, GNB5, FAIM, MYO5C, PREP, EXOC6B, SMARCA2
